Paper: PMC3565835
Source: Rummagene, which extracts columns of genes from supplementary tables. Genes are given as human symbols even where the study used another organism, and not in the table's order.

Column: v1.xml-Table_2-Gene
Genes (8): ATM, BRCA1, BRCA2, MEN1, MLH1, MSH2, PALB2, PRSS1
